Paper: PMC6916202
Source: Rummagene, which extracts columns of genes from supplementary tables. Genes are given as human symbols even where the study used another organism, and not in the table's order.

Column: WSBM-12-na-s001.xlsx-Table_1-Unnamed_1
Caption: [lncRNAs], small open reading frames [smORFs] to muscle development and function (Anderson et al., 20**1**)  Supplementary Table 1. This table presents a list of genes (which have been referred to in the manuscript using their commonly used names) and their corresponding NCBI isoform gene symbol, relevant to our manuscript. Supplementary Table 2. A list of myopathies with known genetic associations in muscle genes mentioned in the manuscript is presented. Inflammatory, idiopathic myopathies or myopathies resulting as a consequence of other diseases are not listed in the table  Click here for additional data file
Genes (108): PPARGC1A, SYNM, MYH3, PLN, TPM1, MYBPC2, POSTN, NCAM1, FBXO32, ACTG1, CAV3, TRDN, MET, SYN1, PVALB, ANGPT1, AGRN, CASP3, VCL, DAG1, CACNA1A, CRYAB, TTN, ANK2, VCAN, COL3A1, MYPN, IFNG, MSTN, SPTBN2, SYNC, CAPN3, BGN, SSPN, MYBPH, SNTA1, NEB, ACTN2, TNC, MYOM1, SGCA, TNF, COL1A2, ITGB1, SLN, NAPA, NID2, NRXN1, ASPH, FMOD, CKM, ATP2A1, MYLK3, PLEC, NES, FN1, SDC1, SYNPO2, DCN, PLOD3, FBLN1, CALM1, UTRN, OBSCN, DES, PPP1R12A, PRKAA1, FBN1, CPLX1, EIF4EBP1, FNDC5, DMD, HSPG2, LUM, NRG1, PPARG, ACHE, SCN4A, ACTA1, SYT1, SGCG, PXN, PCLO, CAMK2B, ANK3, RAPSN, JPH1, HDAC1, CDKN1A, MYMK, BSN, HOMER1, FLNC, DTNA, AMBRA1, SRL, VIM, RIMS1, MAPK14, RPS6KB1, PRRT2, ELN, CSRP3, LAMA2, ANK1, SYNPO2L, TLN1, TRIM63

Column: WSBM-12-na-s001.xlsx-Table_2-Unnamed_2
Genes (6): MYH8, MYH2, MYH7, MYH3, ACTA1, COL4A1
